Paper: PMC5927328 (part 5 of 5)
Gene lists read by software from the paper's tables and supplementary files (Rummagene). Names were converted to human gene symbols, whatever the organism studied; row order is not kept.

Column: NIHMS77085-supplement-Table_S2.xlsx-Table_S2B_Genes_H3K27ac_prom-Unnamed_2
Caption: differentiation gain or loss clusters are associated with leukocyte differentiation, activation, metabolism, and phagocytosis (**Table S2**)
Genes (1054): BHLHA9, SLC25A35, NMT2, KAT2A, NOM1, DNAAF11, SPATS2, JADE2, RAB11FIP3, SORT1, SPRY1, FAM53B, F11R, GALM, SDR9C7, TRPM2, TMEM53, ABHD16B, ABHD12, ADSS2, PIPOX, PRR11, SHMT1, GBA1, CLDN7, TLCD2, TRAF5, PRRG1, EGLN1, DYRK1B, GMPPA, HPF1, ZNF57, ADGRE3, SPATA18, CCDC22, SSPN, KIAA0408, H2BC12, GNG3, KDM4B, PRAM1, ATP6V0E2, SIRT4, SCP2, POLR3K, XYLB, PEPD, ACTR3C, MEX3B, STK31, NXN, FIMP1, GDF15, CLTCL1, TNFRSF21, ZNF675, LCN10, RAB23, ABHD14A-ACY1, GPR82, POLRMT, HMMR, SFMBT2, TBC1D8, KHK, ISOC1, NOS1AP, PHPT1, ZNF843, PPARGC1B, MTFR2, CERS4, PAFAH2, ENTPD1, TNIK, LRPAP1, ADCY9, MYO6, DBNDD2, IFFO1, FUZ, ZBTB37, IL17RC, SLC22A5, SLC2A8, HS3ST1, CYB5R1, ABI3, YPEL4, TBKBP1, EPHX1, NLE1, VPS37C, SDC2, PPM1H, PLEKHF1, KCNK13, PLA2G15, UNC45A, IL40, H2AC13, NPM1, PDE3B, MAP2K3, RTN1, HMGCR, CREBL2, ABHD8, LRRC45, CYP2U1, IMPA2, ZNF561, MYCBP2, ABLIM2, HMG20B, CCNE1, CADM1, PROS1, FOXD2, GNA12, DLX4, GDPD5, CEMP1, ID3, HDAC9, ERMP1, GCSH, AMACR, EPS8, INPP5F, PIN4, BCKDK, PCGF2, LRP1, ST3GAL3, CTSD, ARRDC2, LMAN1, CEP68, PCK2, SLC29A3, EBI3, CARMIL3, TECR, ZNF248, RCSD1, ATN1, SLC43A1, ZNF30, ASB2, CCNB1IP1, LDHB, GFER, ZSCAN2, DBF4B, ADHFE1, MXD4, FZD7, MAP6D1, GSE1, CLPP, SPIRE1, CTNNBIP1, ACO1, CPT1A, PCOLCE2, TMED3, PDE4DIP, HDHD3, ME1, CBARP, TRIM65, SLC6A8, SAMM50, SLC33A2, PDGFA, GSN, GPD1L, ZNF775, BDH1, SLC30A1, INF2, THNSL1, SNX2, MXI1, SNX24, A2M, APRT, LCP1, YBEY, COL23A1, RPS24, ANKS6, PLAG1, DHRS4L2, AVPI1, TRAF2, AXIN1, FANCD2, CARMIL1, DCBLD2, SLC68A1, CDR2, NT5C3B, FXYD3, ACAP2, PPP1R3D, HSPA2, STARD9, CAT, MORC2, TMEM160, PCBD1, H4C12, CEP70, SMYD5, ITPR1, APOC2, C8orf82, BLVRB, NHLRC1, BBC3, CBR3, DNAJC5B, CD163L1, TUBB, TSFM, BLNK, COQ8A, SAPCD2, GCHFR, PDPK1, SREBF1, KCNF1, ALDH3A1, RAB42, SLC36A1, ICAM5, RPL18, ZNF503, ZNF33B, RTN4RL2, NME4, JAKMIP2, ACVRL1, HEXA, SGSH, QSOX2, FCGRT, ZNF777, CRELD1, ZNF93, HTT, HNMT, HCRT, ZSCAN20, CLEC9A, TTLL4, TCFL5, ARHGEF3, PPFIA3, SHB, TMT1A, GNA11, GAS2L1, PLEK, SIGLEC15, GASK1B, SPOPL, RASL11A, PIM1, KNOP1, MIPEP, EXOC3, SDC3, FRYL, FNDC10, KCNH4, TFAP4, SLC46A3, AKR1B1, DOLPP1, TMEM144, MAP3K7CL, PLEKHA1, LACTB2, CTF1, TDRKH, DCAF4, CALHM2, PYHIN1, PLCG1, SPATA20, H2AC7, H1-4, RPP25, KCTD17, CTSH, DOCK8, ZNF366, PRPF6, PRICKLE4, SLC31A2, PNMA1, DTX4, TBC1D24, KHDRBS3, ULK3, LTA4H, DHDH, AP3M2, ZNF613, ZNF74, AKIP1, PPP2R3A, AKTIP, PPP1R3G, ZNF564, TIMP2, TPCN1, CLEC6A, FAM90A1, KIFC3, FLRT2, MCM3, BIN2, PLCXD2, CD209, RSAD1, DTNB, XXYLT1, TOMM40, ARFGAP2, PPP1R26, FKBP4, AGPAT4, FBXO10, ADA2, COMTD1, HLA-DMB, ASB13, POMT1, LRFN4, SPARC, FOLR3, ASAH1, TRA2B, TMEM135, ATP5PO, MPV17L2, PLIN2, HMOX2, SLC66A2, MRPS15, UCKL1, STMN1, MIMS2, SLC2A11, DDRGK1, SPR, TPX2, GATM, LRP5, ZDHHC12, SAMHD1, VSIG10, SLC17A7, TCEAL1, FBXO44, PSCA, SLC27A4, RAB34, TSEN2, FCGR3A, COPRS, RAB11FIP1, SLC17A9, AFG3L2, PAOX, SHMT2, ADCK5, ARPIN-AP3S2, GNPDA1, ZNF77, ENOSF1, ANO8, ILF2, GIT1, MERTK, GPR180, RHEBL1, FMN1, MOB1A, ALDH5A1, TRMT5, RDH12, RIMS3, SCN4B, ZC3H12D, MMP19, GJD3, AP2S1, PGGT1B, VWCE, MPND, MARVELD1, MRAS, CA11, EFHC1, HINT2, IRF2BPL, HDDC3, RCL1, ZNF550, ABHD4, CCR10, SNAPC1, TARBP1, STRIP2, PDGFC, LMAN2, SLC35D2, MBLAC2, H3C6, APOC1, RRS1, KRABD3, SELPLG, CCDC106, IDH1, SLC67A1, STXBP1, S100B, TMC2, ABHD10, ZNF703, USP51, RASSF7, BAIAP2, PER3, DSC2, POLR3H, ETV5, PRSS36, GRAMD2A, FXN, SLC27A3, KLHL17, PRPF40B, HDGFL2, TK1, CLN6, ZNF124, TMEM50B, WIPI1, UNG, EPHB2, TNFRSF11A, PCNA, PPT1, FSCN1, BRMS1, ACOT4, FAHD1, IFNLR1, ACLY, BBS2, DBF4, MGMT, ZFP64, TGM2, RNF149, GGT7, IGF1R, KCNC4, AP2A1, H2BC11, CCL2, NUDT16L1, CMTM2, ZFYVE21, NIBAN3, SCAMP2, NRBP2, ZNF442, PLSCR3, LHX9, G6PC3, ZFP36L2, GDE1, NDRG3, SH3GLB2, CNNM2, GPR150, C6orf136, PCYT2, ACAD8, IDUA, NFXL1, DHRS13, TEAD3, SLC1A3, UAP1L1, CCL24, GKAP1, B4GALT2, PBXIP1, CPED1, CENPV, TMEM51, ECT2, TBC1D14, ADTRP, CCR1, HOXA4, DUSP23, ANKRD13A, NOTCH3, KCNJ10, INTS1, ABCC5, SCIMP, SPC24, FPR3, UACA, LAMP1, EEPD1, IL17RA, LTB4R, TPM2, THAP12, GM2A, P4HTM, POLQ, ADH5, VMAC, SERPINH1, PLXNB3, SP1, ABHD5, ZNF395, CTSS, ESRP2, CCNB1, DEF8, NQO1, GTPBP3, PDXP, PLXNA2, PLOD1, UBAC1, HSPB1, ZMYM3, PDK4, ERP29, PLBD1, TMEM14C, CAMSAP2, SRM, DPH1, CDC42BPB, FKBP9, ZNF575, CHST13, SCARB1, ZBTB12, PCCB, HACL1, UPK3A, PLD3, TXNRD3, CEBPA, RASSF4, CDK5RAP1, MOGAT1, MID1IP1, NCKIPSD, COPZ1, LRRC3, ISOC2, RASAL2, RRAS, PYGL, CHI3L2, CCR5, PC, FANCE, AKAP10, ZNF554, REX1BD, POLE2, SDF2L1, VWA5A, MCOLN3, TMCC2, FOXP4, H1-1, PCYOX1, LYNX1, MOB3C, GLIPR1, IFRD2, KCNMB4, MIGA2, NADK, CELSR1, NUMBL, ABR, PTGFRN, FBP1, LEPROT, IFNE, RAB20, PRXL2B, ARRB1, ZNF525, CTDSPL, CRAMP1, INPP5A, ZNF485, ORAI3, HAMP, RHOBTB3, SPATA6, CYBRD1, ZNF600, SOX13, CYP1B1, ERRFI1, ZBED3, MT1X, ENAH, SLAMF6, CBX1, GPR137C, BLTP3A, H2BC13, CFAP418, FCHO2, CIDEB, RPS6KA1, MAN2A2, PTMS, ANTKMT, ZNF514, KIF22, FGD6, WRAP73, HMGN5, ACTRT3, TNFSF12, CBX7, SCAMP4, STX7, DHODH, ARHGEF11, GGCT, PSIP1, BRI3BP, USP45, IL18BP, LZTS2, MLYCD, GINS4, SUOX, SLC37A4, C8orf58, EPAS1, CNNM4, FAIM2, WNT11, PLCL1, CPLANE2, TBC1D2, XKR3, VPS8, PHAF1, GPI, LGR4, TRIM72, FADS3, MTMR4, RBP1, S1PR2, TPD52L2, AKR1E2, PUS7, FFAR4, TCIRG1, ZNF362, PLBD2, TMEM26, GPHN, UTP23, GTSF1, CACNB3, TUBGCP5, ANKRD39, DVL2, CAMKK1, PALM3, CORO2A, PRKACB, ARG2, LIPT2, DHX8, HDHD5, FBXL22, SYNGR1, PRPS2, SPTBN4, SF3B2, ERCC2, PTPA, SPRED1, MACROD1, CASS4, CRTC2, PDIA5, RBBP7, CD9, FIG4, MDH1, H1-10, NANOS1, MAP3K3, CLDN4, S100A11, TTC28, MRI1, CAPN5, NMB, SAMD1, GCA, PI4K2A, ACVR2B, USP46, DDX11, UTP3, TTLL12, GADD45G, ZFP69B, YIF1A, CLEC2B, PACC1, GPN3, HRAS, FANCA, ZNF219, PFKFB2, H1-0, MARS2, SPP1, ZNF665, ARHGAP10, DCTPP1, ZNF691, SLC39A11, ZMYND10, GGCX, OTOP2, NAGK, GIPC1, CUEDC2, LIN7B, NUB1, HMGN3, ARAP1, GPR108, MFN2, WDR81, MSTO1, CRTAP, LEPROTL1, EPB41L2, NGDN, CORO1B, ST14, EVA1B, DNAH1, PDCD2L, C2CD2, FZD5, H1-2, CDC42BPA, P2RY6, SRL, SNX32, PKD2, MPI, VEGFB, OAZ1, MINDY2, CBR1, SLC4A11, SLC17A5, FKBP15, PKDREJ, RCBTB2, PRELID3A, ZNF347, ADORA2B, MAF, SIGLEC6, CD248, CENPH, PHOSPHO1, DEPTOR, AUH, TLCD1, SPATC1, NANP, CCNQ, ATP6V1C1, SPINT1, VAV2, ACOT11, RNF13, ALDH3B1, SNX30, CAD, CELSR3, ST3GAL6, TEX35, ENG, ZDHHC23, ADAM28, ABCB6, DOP1B, VAMP8, IGFBP4, MAMSTR, PDIK1L, PPP4R4, FAM53A, MSH2, SLC5A3, PRDX4, MACIR, FBRS, MGST2, BCR, BNIP3, P4HA2, TOB1, AGAP3, TMEM150B, APBA1, CAPZB, CD84, ZNF771, CITED2, ATP6V0A1, DNM2, DRAM2, MRS2, TRERF1, PER1, NPHP3, CTBS, ADCK1, RRAGD, TMEM263, TSEN54, SLC9A6, EDEM1, KIFC2, SH3PXD2A, SUFU, ZNF669, MRPL34, DDB2, FOXRED2, BCKDHB, ZNF823, VAC14, TOMM7, ADAP2, UCP2, SIGLEC7, TBC1D4, OPLAH, ADGB, TXLNB, EMILIN2, HFE, IFT38, CHCHD10, FNTB, RAD51B, ITGA6, DAB2, SUCNR1, KLF1, DZIP1L, VOPP1, SOX12, MAK, BMPR1A, GFRA2, IFT140, BTN3A2, ZNF589, VNN1, ZMYND8, ACP5, RDH13, HSP90B1, RAB4B, VSIG10L, ARMCX1, HK2, TPRA1, QDPR, NCF4, LCN12, EPHA1, H2AC4, PFKL, TEC, POFUT3, ICMT, GPNMB, GPR162, H2BC17, ZCCHC3, DHRS3, ZFHX2, SAC3D1, SHF, RRP1B, HSF2BP, MAN1C1, PCNT, SCML1, RCC1, KLF9, FBXW8, PEBP1, MRPL45, GTF3A, NIPA1, GPAA1, CDKL1, ASRGL1, AP1S1, ZNF789, DIO1, NUDT18, METAP1D, CCDC136, ERLIN2, FAM20C, HAUS3, C3orf18, CD52, ZNF311, PTPN4, ZFTRAF1, QRFP, SYT8, MGAT4B, ABCC4, CACNB1, TMEM117, SLC29A1, TMEM161A, PLXND1, PTPRM, BAG2, RASAL1, H2AC8, DYRK2, H4C11, PLCB2, ECM1, AFG2A, MGAT1, UBE3D, FUT8, ZNF850, RHPN1, DPP7, PLAU, NPL, STRA8, H2BC26, SLC23A2, DFFA, CARHSP1, USP49, LTBP2, PPTC7, CARD9, DGKH, PLEKHG4, MELTF, GRPEL1, CDT1, NCEH1, TXNDC16, LAMB2, SLC25A10, MEX3A, UGCG, XYLT2, PHB1, NAGLU, SLC27A1, NDUFS8, CRACR2B, GIMAP8, HYI, ZNF696, SLC48A1, NT5M, NRROS, EXD2, TNFSF13, KLC2, PDP2, VSIG4, CDK2AP2, FADS2, PPOX, ATIC, CNNM3, GLUL, AOAH, SYNGR3, WDR19, C10orf95, LY86, FADS1, MAP1LC3C, PRP4K, LRCH4, POLD1, DNASE2, THEM6, RHBDF1, THRA, EFNA4, GLMP, FASN, DPM2, IQSEC1, TARBP2, TAMM41, H2BC5, KLHDC8B, CLYBL, ARHGEF17

Column: NIHMS77085-supplement-Table_S2.xlsx-Table_S2B_Genes_H3K27ac_prom-Unnamed_3
Caption: differentiation gain or loss clusters are associated with leukocyte differentiation, activation, metabolism, and phagocytosis (**Table S2**)
Genes (633): CRIP1, CDC42EP3, OSM, PRR12, EGR3, CDKN1A, TSPAN32, LIPN, CORO1A, ARAP3, PTK2, CHD3, TNF, HLA-DRA, FAM131A, PRNP, TRPS1, SLC39A13, MRPL33, ZBTB46, DOCK2, CX3CR1, NIM1K, GATAD2A, RASGRP2, GPR18, MEFV, CYLD, HCRTR1, CCR2, MTSS1, TTF1, S1PR3, GSTO2, THOC1, ENTPD7, ARHGAP31, ANTXR2, RASGRP4, SETBP1, PHF19, AGPAT2, TRIB1, AIG1, MICB, STX11, SUSD1, STAP1, MSN, MARCO, ADCK2, CTDSP1, VENTX, EHD1, TPT1, DUSP1, KCNMB1, HRH2, ENC1, DBNL, PRDM8, ZNF641, CFP, SWAP70, HAL, MGME1, EIF4G2, CD44, ERCC8, MMP17, CAMKK2, FHL3, IL36R, HCLS1, ATP2B1, TSPYL2, RLIM, FYN, RASA2, LETM2, KBTBD8, HOMER3, HIPK2, MARCKSL1, PPIF, CDK9, CD55, GLTP, DNMBP, CYRIB, PRELID1, LRRC8C, DR1, TSG101, GNA15, FOSL1, CHSY1, INPP1, S100A10, RPS16, RHOB, QPCT, KMT2D, SPINK6, IFNGR2, POLG2, NUP210, GK5, HLA-DQB1, SLC22A4, HGF, BACH2, SLCO4C1, CST6, ZNF512, HEBP2, CCL20, CD300LF, FPR2, MXD1, STK38L, S100A6, MFAP4, RINL, OLR1, KLF4, R3HDM4, ADGRE1, HSF1, TNFSF14, CECR2, FYCO1, NTSR1, ST6GALNAC3, NR1D1, PEX11G, PIEZO1, SVIL, KSR1, DYM, HLA-DQA1, SLC43A2, TIMP1, KCTD15, PPM1F, CALCRL, TLE3, SERPINB2, ADAM19, UBE2Q2, POU2F2, G0S2, FADD, PLEKHN1, CFAP251, SLC2A12, FCAR, PTBP2, AGO2, MPP1, MCUB, TREML2, SIGIRR, FXYD5, SOX30, TMEM154, CDKN2D, EDC3, ATP2B4, TMEM8B, RECQL5, FFAR2, NOD2, LIMD2, PIK3R6, VASH1, PRKD2, TNFRSF12A, KLHDC4, ZEB2, TTPAL, CACNA1F, BCL3, SGMS2, HAVCR2, IPO7, SLC2A6, MAP1LC3B2, DXO, CXCL2, TBL1X, SYNJ2, GPBAR1, NAMPT, SIGLEC10, LAT2, SERPINB9, PLD4, E2F2, RAI1, RGS19, ARFGAP3, AGTRAP, SH2B3, HOMER2, DUSP6, SHISA5, RFX8, GLIPR2, ICAM2, NKG7, ARF6, IRF7, SIGLEC5, PPP1R18, CCNK, IL4, LRRC8B, ELL2, USP11, THAP4, XYLT1, FOSL2, MTPN, CAMK1, BCDIN3D, TBX6, CD200R1, TMEM71, NFKB2, LCP2, PADI4, IFT81, BTG1, PLP2, GCH1, PLPPR2, NSD1, RASAL3, CLINT1, SYTL1, SOX15, MRPS24, DIAPH1, SNX20, IL2RG, ZFYVE9, LINGO3, ORAI2, TSPOAP1, BTBD9, USP27X, HLA-DPB1, CCND2, DEDD2, MTF1, ZEB1, ZNF572, CD101, DNTTIP2, HOXB2, ICAM3, RUNX3, ZBTB18, IRAK1, NOTCH1, MYB, RPS6KA4, NFE2, PPP1R17, SEMA4A, PPP1R16B, OXSR1, ASPH, CCNH, APBB1IP, SLC11A1, NR4A2, OLIG1, PLAAT4, TAGLN2, B3GNT5, SLC9B2, TUBA4A, TMCC3, CLEC5A, SLC1A5, CRACR2A, ADGRG3, RNF145, IGF2BP2, PNP, CD93, TMEM131L, TP53BP1, MYO10, PHLDB1, RARA, ADRB2, ATP10A, BLK, FOSB, MSRB2, VPS37B, CA13, QSOX1, RGS2, RIPOR2, HPSE, DGKA, PDLIM7, LIM2, MAP3K8, CKAP4, VEGFA, TAL1, LRRC4, CEMIP, BIN2, CHRNE, LSG1, SELL, SMAD3, ANXA5, ZNF34, RGL2, PEF1, NLRP12, BAIAP2, EIF3I, MYLIP, GHRL, TNFSF8, GPR84, C19orf38, CCDC12, TAS2R38, TLR2, LTB, PXK, EFHD2, DNAJC18, SLC7A5, ADAM8, ATAT1, TK2, VSIG4, ZNG1B, FMNL1, ANPEP, GPR132, AGFG1, IRAK3, H2BC14, ENTPD4, KCNC3, S100A12, STING1, ASGR2, CXCL3, ETS2, BTN2A2, GPX7, SH3KBP1, GLIS3, ZDHHC7, SCRN1, HIF1AN, IL1B, ARRB2, RNASE3, RIN3, MYO1G, SLC38A10, GALNT3, RIN1, METTL6, MYADM, BABAM2, PID1, LFNG, STX1A, RAB3D, DEF6, U2AF1, DHRS13, CRK, SULF2, DUSP18, MN1, ACAP1, VWA7, PAK1, C1RL, ODF2, VDR, MTMR6, ZHX2, FAM110A, FPR1, HLA-DRB5, SLC38A1, TOM1L2, ZFP36, ANKRD12, TLE1, S100A5, FUT7, SMAD1, IGF2BP3, JAZF1, SERPINA1, EGR4, ITGA5, F5, ECE1, KDM7A, KCNJ15, BRAF, CSF2RB, ANKH, GAPDH, RNASE2, TPST1, EIF4E, PTGER2, EMP3, LAIR1, SATB1, METTL9, EMB, GPR31, JAK1, TPP1, CD69, CD300E, NUMA1, YWHAE, PPP1R3B, PER2, REPS2, NID1, MLEC, JARID2, SLC35E4, RAP1GAP2, SNAI1, TNKS, ZSWIM6, MCEMP1, AP2B1, LILRA5, INPP5A, VAV3, DDIT4, POU2F3, CD300C, STK17B, CD79B, BID, ZBP1, PRC1, IL27RA, HLA-DRB1, CITED4, GNG4, CD226, HMGA1, PMEPA1, CYTIP, ERCC1, PLCB1, SHISAL2A, KDM6B, YAF2, NLRP1, DOCK5, LIN7A, DIAPH2, RNPEPL1, RNF152, HCK, MARK4, ERGIC1, CUX1, CARS1, PIK3CG, CSRNP1, UBE2E1, PINLYP, CES1, HIC1, ZBTB43, TM9SF4, DHX40, TIRAP, PHETA2, S100A8, DENND1C, RNASET2, CXCR4, PLEKHG2, COTL1, PIK3CD, SLC16A3, TREM1, DACH1, HSPA13, SNX10, OTUD1, NUS1, MAP7D3, UCN2, LILRB2, FRY, KCTD20, P2RY2, LAMB3, TMEM273, GLT1D1, NDST2, FANCD2, SPAG5, S1PR4, SRGN, DYNLT2B, SLC45A4, TLE4, SPTBN5, HYCC1, H4C6, SIGLEC14, TMEM156, CCR3, IL1A, PHLDB3, RAB37, CEMIP2, NPEPL1, PTGS2, EFHB, CERK, EXT1, ELK3, KYNU, ODAD1, MCL1, MYC, PRKCD, ST8SIA4, RUNX1, PURB, MAML3, IL18R1, GJD3, ADARB1, TMEM216, DMWD, GPCPD1, SLC37A3, EMD, SLC25A37, ULK1, TACSTD2, SLC24A3, RASA3, EPOR, DENND5A, SLC9B1, SESN3, GNG2, ADAMTSL4, BRWD3, ACTA2, ZNF396, VCAN, SESTD1, DENND3, ZNF134, SDF2L1, ST7L, S100A2, C16orf54, RECQL, PCDH12, LRG1, ALOX5, SESN2, BCAT1, SLC26A2, CRYL1, AEN, LILRA6, ADGRE2, LGALS1, LAPTM5, KLF2, SIAE, SASH3, PSD4, SPATA25, GIPR, TUT4, SAMSN1, MTHFS, PTX3, SLC2A3, ZNF875, ADAP1, STK26, CYRIA, IDS, DHRS7, ZNF674, HLA-B, DNMT3A, S100P, PLEC, NLRP3, TRMT6, GAPT, SMPDL3A, FHOD1, TGFBI, SLC7A1, DGKG, HHEX, GATA2, EXOC1, MAP4K4, DGAT2, P2RX1, PXN
